Paper: PMC9842762 (part 1 of 2)
Source: Rummagene, which extracts columns of genes from supplementary tables. Genes are given as human symbols even where the study used another organism, and not in the table's order.

Column: 43856_2023_238_MOESM4_ESM.xlsx-Fig_1C-Gene_names; 43856_2023_238_MOESM3_ESM.xlsx-Folha1-Gene_names
Caption: this study have been deposited in ProteomeXchange Consortium16 via the PRIDE17 partner with the PXD0**2**  Supplementary Data 2
Genes (347): A1BG, A2M, ACP2, ACP3, ACTB, ACTN1, ACVR1B, ACY1, AFM, AGRN, AGT, AHSG, ALB, ALDOA, ALDOB, AMBP, AMY1A, AMY2A, AMY2B, ANGPTL2, ANPEP, ANXA1, APCS, APOA1, APOA2, APOA4, APOB, APOC1, APOC3, APOD, APOE, APOH, APOL1, APOM, APP, ARSA, ASAH1, ATRN, AXL, AZGP1, B2M, BASP1, BHMT, BTD, BTN2A1, C1QB, C1QC, C1R, C1RL, C1S, C3, C4A, C4B, C4BPA, C5, C6, C7, C8A, C8B, C8G, C9, CA1, CADM1, CADM4, CALM2, CALR, CAMP, CAT, CCN5, CD14, CD248, CD27, CD300A, CD300LG, CD44, CD55, CD59, CD5L, CDH1, CDH11, CDH13, CDH2, CDHR2, CEL, CFB, CFH, CFHR1, CFI, CFL1, CLEC14A, CLEC3B, CLU, CNTFR, COL12A1, COL15A1, COL18A1, COL6A1, COL6A3, COMP, CP, CPB2, CPM, CPN2, CPQ, CPVL, CRISP3, CSF1, CST3, CST6, CTBS, CTSA, CTSB, CTSC, CTSD, CTSH, CTSL, CTSZ, CUBN, CUTA, CXCR2, DDAH2, DNASE1, DPEP1, DPP4, DPP7, DPT, DSC2, EFEMP1, EGF, EIF6, ENDOD1, ENO1, ENPEP, EPHB4, ESAM, EZR, F11R, F12, F13B, F2, FABP5, FAM3C, FBLN1, FBLN2, FBLN5, FBN1, FCGBP, FCGR3A, FGA, FGB, FGG, FLNA, FN1, FOLR1, FZD4, GAA, GAPDH, GC, GDF15, GDI2, GGH, GGT1, GGT6, GLA, GLB1, GM2A, GNS, GOLM1, GP6, GPX3, GRN, GSN, GSTP1, H2BC18, H4C1, HAVCR2, HBA1, HBB, HBD, HEG1, HEXB, HMCN1, HP, HPX, HRG, HSPA1B, HSPA8, HSPG2, ICOSLG, IFI30, IGFBP2, IGFBP3, IGFBP7, IGLL5, IGSF8, IL18BP, INAFM2, ITIH1, ITIH2, ITIH3, ITIH4, JCHAIN, KLK1, KLK3, KLKB1, KNG1, LAIR1, LAMC1, LAMP2, LCAT, LCN2, LCP1, LDHB, LGALS3BP, LMAN2, LPA, LRG1, LRP2, LTBP2, LTF, LUM, LYNX1, LYPD3, LYVE1, LYZ, MAN1A1, MASP2, MGAM, MIEN1, MME, MMP9, MPO, MSMB, MUC1, MXRA8, NAGA, NAGLU, NAPSA, NECTIN2, NEGR1, NGFR, NID1, NPC2, NUTF2, OLFM4, OPCML, ORM1, ORM2, OSCAR, P4HB, PAPPA2, PCOLCE, PEBP1, PFN1, PGA3, PGK1, PGLS, PGLYRP1, PGLYRP2, PI16, PIGR, PIK3IP1, PKM, PLAU, PLG, PON1, PPIA, PRCP, PRDX1, PRDX2, PRDX6, PRNP, PROCR, PROM1, PROS1, PROZ, PRSS8, PSAP, PSCA, PTGDS, PTPRG, PVR, QPCT, QSOX1, RBP4, REG1A, RETN, RNASE1, RNASE2, RNASET2, ROBO4, S100A11, S100A6, S100A9, S100P, SCGB1A1, SDCBP, SECTM1, SEMG2, SERPINA1, SERPINA3, SERPINA5, SERPINA6, SERPINA7, SERPINC1, SERPIND1, SERPINF1, SERPINF2, SERPING1, SH3BGRL3, SHISA5, SIAE, SIRPA, SLURP1, SOD3, SPARCL1, SPINK1, SPP1, SULF2, SUSD2, TAGLN2, TF, TFF1, TFF2, TGFBI, THBD, THBS1, TIMP1, TNC, TNFRSF14, TNXB, TPI1, TPP1, TTR, TWSG1, UBC, UMOD, VASN, VCAM1, VMO1, VTN, WFDC2, WHAMM, XPNPEP2, YIPF3, YWHAB, YWHAZ

Column: 43856_2023_238_MOESM4_ESM.xlsx-Fig_1G-Gene_names
Caption: this study have been deposited in ProteomeXchange Consortium16 via the PRIDE17 partner with the PXD0**2**  Supplementary Data 2
Genes (168): A2M, ACP3, ACTB, ACTN1, ACVR1B, AFM, AGT, ALDOA, ALDOB, AMY2A, AMY2B, ANPEP, ANXA1, APOA1, APOA2, APOB, APOC3, APOD, APOE, APOL1, APOM, ARSA, ASAH1, AXL, BASP1, C3, C4A, C4BPA, C5, C6, C7, C8A, C8G, C9, CADM1, CADM4, CALR, CAMP, CAT, CCN5, CD248, CD300A, CD300LG, CD44, CD59, CD5L, CDH13, CFB, CNTFR, COL15A1, COL6A1, COMP, CP, CPM, CRISP3, CSF1, CTBS, CTSA, CTSB, CTSC, CUBN, CXCR2, DNASE1, EGF, ENPEP, F11R, F13B, FBLN5, FBN1, FCGBP, FGB, FGG, FN1, FOLR1, FZD4, GAA, GC, GDI2, GGH, GLB1, GRN, GSTP1, H4C1, HAVCR2, HMCN1, HP, HPX, HRG, HSPG2, ICOSLG, IGFBP7, IL18BP, INAFM2, ITIH1, ITIH2, ITIH3, ITIH4, KLK1, KLK3, KLKB1, KRT8, LCN2, LCP1, LGALS3BP, LMAN2, LRP2, LTF, LYZ, MIEN1, MMP9, MPO, MUC1, MXRA8, NAPSA, NGFR, NUTF2, OSCAR, P4HB, PFN1, PGLYRP1, PGLYRP2, PIK3IP1, PKM, PLAU, PLG, PON1, PPIA, PRNP, PROCR, PROS1, PRSS8, PSAP, PSCA, QPCT, RETN, RNASE1, ROBO4, S100A11, S100A9, S100P, SDCBP, SECTM1, SEMG2, SERPINA5, SERPINC1, SERPIND1, SERPINF2, SHISA5, SLURP1, SPINK1, SPP1, SULF2, SUSD2, TAGLN2, TFF1, TFF2, TGFBI, THBS1, TNC, TNFRSF14, TNXB, TPI1, TPP1, VASN, VMO1, WFDC2, YWHAB, YWHAZ

Column: 43856_2023_238_MOESM4_ESM.xlsx-Fig_2B_Times_1-2-Gene_names; 43856_2023_238_MOESM4_ESM.xlsx-Fig_2B_Times_1-3-Gene_names; 43856_2023_238_MOESM4_ESM.xlsx-Fig_2B_Times_1-4-Gene_names; 43856_2023_238_MOESM4_ESM.xlsx-Fig_2B_Times_2-3-Gene_names; 43856_2023_238_MOESM4_ESM.xlsx-Fig_2B_Times_2-4-Gene_names; and 1 more
Caption: this study have been deposited in ProteomeXchange Consortium16 via the PRIDE17 partner with the PXD0**2**  Supplementary Data 2
Genes (435): A1BG, A2M, ACAN, ACP2, ACP3, ACTB, ACVR1B, ADGRL1, AFM, AGRN, AGT, AHSG, ALDOA, ALDOB, AMBP, AMY1B, AMY2A, AMY2B, ANGPTL2, ANPEP, ANTXR1, ANXA1, ANXA2, ANXA3, APCS, APOA1, APOA2, APOA4, APOB, APOC1, APOC3, APOD, APOE, APOH, APOM, APP, ARSA, ASAH1, ASGR2, ATRN, AXL, AZGP1, AZU1, B2M, BCAM, BHMT, BMPR2, BSG, BTD, C16orf89, C1QB, C1QC, C1R, C1RL, C1S, C3, C4B, C4BPA, C5, C6, C7, C8A, C8B, C8G, C9, CADM1, CADM4, CAMP, CCN2, CCN5, CD14, CD248, CD27, CD300A, CD300E, CD300LF, CD300LG, CD320, CD44, CD55, CD59, CD5L, CD7, CD84, CD9, CDC5L, CDH1, CDH11, CDH13, CDH2, CDH6, CDHR2, CDHR5, CEACAM7, CEL, CFB, CFH, CFHR1, CFI, CHGB, CILP, CLEC14A, CLEC3B, CLEC4G, CLU, CNTFR, CNTN1, COCH, COL12A1, COL14A1, COL15A1, COL18A1, COL1A2, COL5A3, COL6A1, COL6A3, COLEC12, COMP, CP, CPB2, CPE, CPM, CPN2, CPQ, CPVL, CRISP3, CSF1, CSPG4, CST3, CST6, CSTB, CTBS, CTSA, CTSB, CTSC, CTSD, CTSG, CTSH, CTSL, CTSZ, CTTN, CUBN, CUTA, DCHS1, DEFB1, DLK1, DLST, DNASE1, DNASE2, DPEP1, DPP4, DPP7, DPT, DSC2, EFCAB14, EFEMP1, EFEMP2, EFNB1, EGF, EIF6, ELANE, ENDOD1, ENO1, ENPEP, EPHA7, EPHB2, EPHB4, ESAM, EZR, F11R, F12, F13B, F2, FABP3, FAM151A, FAM3B, FAM3C, FBLN1, FBLN2, FBLN5, FBN1, FCGBP, FCGR3B, FGA, FGB, FGG, FLNA, FN1, FOLR1, FOLR3, FZD4, GAA, GALNS, GAPDH, GC, GCHFR, GDF15, GGH, GGT6, GLA, GLB1, GLRX, GM2A, GNS, GOLM1, GP6, GPRC5C, GPX3, GRN, GSTP1, GUCA2A, H4C1, HABP2, HAVCR2, HBA1, HBB, HEXA, HEXB, HGFAC, HMCN1, HP, HPR, HPX, HRG, HSPG2, HYAL1, ICAM2, ICOSLG, IFI30, IGFALS, IGFBP2, IGFBP3, IGFBP7, IGFLR1, IGL, IGSF8, IL18BP, IL4R, INAFM2, ISLR, IST1, ITIH1, ITIH2, ITIH3, ITIH4, KLK1, KLK3, KLKB1, KNG1, LAIR1, LAMC1, LAMP1, LAMP2, LCAT, LCN2, LCP1, LDHB, LEAP2, LGALS3BP, LILRA5, LMAN2, LPA, LRG1, LRP2, LRRC19, LTBP1, LTBP2, LTBP4, LTF, LUM, LY6D, LY6H, LYPD3, LYVE1, LYZ, MAN1A1, MAN2B2, MARCKS, MASP2, MCAM, MELTF, MGAM, MIEN1, MME, MMP8, MMP9, MMRN2, MPO, MUC1, MUC6, MXRA8, MYLK, NAGA, NAGLU, NAPSA, NCAM1, NECTIN2, NECTIN3, NEGR1, NEO1, NEU1, NGFR, NHLRC3, NID1, NPC2, NTM, NUDT1, NUTF2, OLFM4, OPCML, ORM1, ORM2, OSCAR, PAPPA2, PCDH1, PCDH12, PCOLCE, PDCD6IP, PEBP1, PEBP4, PFN1, PGC, PGK1, PGLS, PGLYRP1, PGLYRP2, PI16, PIGR, PIK3IP1, PIP, PKM, PLAU, PLAUR, PLBD2, PLD3, PLG, PODXL, PON1, PPIA, PRCP, PRDX1, PRG2, PRH1, PRNP, PROCR, PROS1, PROZ, PRSS8, PRTN3, PSAP, PSCA, PTGDS, PTMA, PTPRG, PVR, QPCT, QSOX1, RARRES1, RBP4, REG1A, RETN, RNASE1, RNASE2, RNASET2, ROBO4, RTN4RL2, S100A11, S100A6, S100A7, S100A8, S100A9, S100P, SCGB1A1, SCPEP1, SDC1, SDC4, SDCBP, SECTM1, SEMG1, SEMG2, SERPINA1, SERPINA3, SERPINA4, SERPINA5, SERPINA6, SERPINA7, SERPINC1, SERPIND1, SERPINF1, SERPINF2, SERPING1, SH3BGRL3, SHISA5, SIAE, SIRPB1, SLC28A1, SLC3A2, SLURP1, SOD3, SPARCL1, SPINK1, SPP1, SULF2, SUSD2, TF, TFF1, TFF2, TFF3, TGFBI, THBD, THBS1, THY1, TIMP1, TKT, TNC, TNFRSF14, TNXB, TPI1, TPP1, TSPAN1, TTN, TTR, TWSG1, UMOD, VASN, VCAM1, VMO1, VSIG4, VTN, WFDC2, WHAMM, XYLT1, YIPF3, YWHAZ, ZG16B

Column: 43856_2023_238_MOESM4_ESM.xlsx-Fig_2C-Proteins; 43856_2023_238_MOESM4_ESM.xlsx-Fig_3C-Proteins; 43856_2023_238_MOESM4_ESM.xlsx-Fig_4C-Proteins; 43856_2023_238_MOESM4_ESM.xlsx-SM_Fig_3C-Proteins; 43856_2023_238_MOESM4_ESM.xlsx-SM_Fig_4C-Proteins; and 1 more
Caption: this study have been deposited in ProteomeXchange Consortium16 via the PRIDE17 partner with the PXD0**2**  Supplementary Data 2
Genes (6): AGT, APOA4, APOE, CDH1, MMP9, ORM1

Column: 43856_2023_238_MOESM4_ESM.xlsx-Fig_2E-Gene; 43856_2023_238_MOESM4_ESM.xlsx-Fig_3E-Gene; 43856_2023_238_MOESM4_ESM.xlsx-Fig_4E-Gene; 43856_2023_238_MOESM4_ESM.xlsx-SM_Fig_3E-Gene; 43856_2023_238_MOESM4_ESM.xlsx-SM_Fig_4E-Gene; and 1 more
Caption: this study have been deposited in ProteomeXchange Consortium16 via the PRIDE17 partner with the PXD0**2**  Supplementary Data 2
Genes (33): A2M, APCS, AZU1, C3, C4A, C9, CAMP, CAT, CD55, CFH, CTSB, F2, FGB, FGG, FN1, HBA1, HBB, HBD, HP, HPX, HRG, KRT1, LCN2, LCP1, LTF, LYZ, MMP8, MMP9, MPO, NID1, PPIA, PRTN3, S100A9

Column: 43856_2023_238_MOESM4_ESM.xlsx-Fig_2F-Gene_names
Caption: this study have been deposited in ProteomeXchange Consortium16 via the PRIDE17 partner with the PXD0**2**  Supplementary Data 2
Genes (290): A1BG, A2M, ACP2, ACP3, ACTB, ACVR1B, ADGRL1, AFM, AGRN, AGT, ALDOA, ALDOB, AMBP, AMY2A, ANPEP, ANTXR1, ANXA1, ANXA3, APOA1, APOA2, APOA4, APOB, APOC1, APOD, APOE, APOH, ARSA, ASAH1, ASGR2, ATRN, AXL, AZGP1, B2M, BCAM, C1QC, C1RL, C1S, C3, C4BPA, C5, C6, C7, C9, CADM1, CADM4, CAMP, CD14, CD248, CD300A, CD300LG, CD320, CD44, CD55, CD59, CD5L, CD7, CD84, CDC5L, CDH1, CDH11, CDH13, CDH2, CDH6, CEL, CFB, CFH, CFHR1, CHGB, CLU, COCH, COL12A1, COL15A1, COL1A2, COL6A1, COL6A3, COMP, CP, CPE, CPN2, CPQ, CRISP3, CSF1, CSPG4, CST3, CST6, CSTB, CTBS, CTSA, CTSB, CTSC, CTSD, CTSL, CTSZ, CUBN, CUTA, DLK1, DNASE1, DNASE2, DPEP1, DPP4, DPP7, DPT, EFEMP1, EFEMP2, EFNB1, EGF, EIF6, ELANE, ENDOD1, ENO1, ENPEP, EPHB4, ESAM, F11R, F13B, F2, FAM3C, FBLN1, FBN1, FCGBP, FGA, FGB, FGG, FLNA, FN1, FOLR1, FOLR3, GAA, GAPDH, GC, GGH, GLA, GLB1, GLRX, GM2A, GNS, GP6, GPX3, GRN, GSTP1, GUCA2A, HABP2, HAVCR2, HEXA, HMCN1, HP, HPX, HRG, HSPG2, HYAL1, IGFBP2, IGFBP3, IGFBP7, IGFLR1, IGSF8, INAFM2, ITIH1, ITIH2, ITIH4, KLK1, KLK3, KLKB1, KNG1, LAIR1, LAMP1, LAMP2, LCN2, LCP1, LGALS3BP, LILRA5, LMAN2, LRG1, LRP2, LRRC19, LTBP2, LTBP4, LTF, LUM, LYVE1, LYZ, MARCKS, MASP2, MCAM, MGAM, MIEN1, MMRN2, MPO, MYLK, NAGA, NAGLU, NAPSA, NCAM1, NEGR1, NEU1, NGFR, NID1, NTM, NUTF2, OLFM4, OPCML, ORM2, OSCAR, PAPPA2, PCDH12, PCOLCE, PEBP1, PFN1, PGC, PGLS, PGLYRP1, PGLYRP2, PI16, PIGR, PIK3IP1, PIP, PKM, PLAU, PLAUR, PLG, PON1, PPIA, PRG2, PRH1, PRNP, PROCR, PROS1, PROZ, PRSS8, PSAP, PSCA, PTGDS, PTPRG, QPCT, QSOX1, REG1A, RETN, RNASE1, RNASE2, RNASET2, ROBO4, S100A11, S100A6, S100A7, S100A9, S100P, SCGB1A1, SCPEP1, SDC1, SECTM1, SEMG1, SEMG2, SERPINA1, SERPINA3, SERPINA5, SERPINA7, SERPINC1, SERPIND1, SERPINF1, SERPINF2, SERPING1, SH3BGRL3, SHISA5, SIAE, SLURP1, SOD3, SPP1, SUSD2, TF, TFF1, TFF2, TFF3, THBD, THBS1, TIMP1, TKT, TNC, TNFRSF14, TNXB, TPI1, TPP1, TTR, TWSG1, UMOD, VASN, VCAM1, VMO1, VSIG4, VTN, WFDC2, WHAMM

Column: 43856_2023_238_MOESM4_ESM.xlsx-Fig_3B_Times_1-2-Gene_names; 43856_2023_238_MOESM4_ESM.xlsx-Fig_3B_Times_1-3-Gene_names; 43856_2023_238_MOESM4_ESM.xlsx-Fig_3B_Times_1-4-Gene_names; 43856_2023_238_MOESM4_ESM.xlsx-Fig_3B_Times_1-5-Gene_names; 43856_2023_238_MOESM4_ESM.xlsx-Fig_3B_Times_2-3-Gene_names; and 5 more
Caption: this study have been deposited in ProteomeXchange Consortium16 via the PRIDE17 partner with the PXD0**2**  Supplementary Data 2
Genes (221): A1BG, A2M, ACP3, ACTB, ACVR1B, AFM, AGRN, AGT, AHSG, ALDOA, AMBP, ANPEP, ANXA1, APCS, APOA1, APOA2, APOA4, APOB, APOD, APOE, APOH, APP, ARSA, ASAH1, ATRN, AXL, AZGP1, B2M, BTD, C1RL, C3, C4B, C4BPA, C6, C7, C8A, C9, CA1, CADM4, CAMP, CCN5, CD14, CD248, CD27, CD300LG, CD44, CD55, CD59, CD5L, CD7, CDH1, CDH13, CFB, CFD, CFH, CFHR1, CFI, CLEC3B, CLU, COL6A1, COL6A3, COMP, CP, CPN2, CRISP3, CSF1, CST3, CST6, CSTB, CTBS, CTSA, CTSB, CTSC, CTSD, CTSL, CTSZ, CUBN, DEFB1, DNASE1, DSC2, EFEMP1, EGF, ENDOD1, ENPEP, ESAM, F2, FABP5, FAM3C, FBLN1, FBLN2, FBN1, FBXO10, FGA, FGB, FGG, FN1, FOLR1, GAA, GAPDH, GC, GDF15, GLB1, GM2A, GNS, GP6, GPX3, GRN, GUCA2A, H4C1, HAVCR2, HBB, HEXA, HMCN1, HP, HPX, HRG, HSPG2, IGFBP2, IGFBP3, IGFBP7, ITIH1, ITIH2, ITIH4, KLK1, KLK3, KNG1, LAIR1, LCAT, LCN2, LCP1, LGALS3BP, LMAN2, LRG1, LRP2, LTBP1, LTBP2, LTF, LUM, LYVE1, LYZ, MASP2, MGAM, MMP7, MMP9, MSMB, NAGLU, NEGR1, NGFR, NID1, NPC2, OLFM4, ORM1, ORM2, OSCAR, PAPPA2, PCOLCE, PEBP1, PFN1, PGLS, PGLYRP1, PGLYRP2, PI16, PIGR, PIK3IP1, PKM, PLG, PRH1, PRNP, PROCR, PROZ, PSAP, PSCA, PTGDS, QPCT, QSOX1, RBP4, REG1A, RNASE1, RNASE2, RNASET2, ROBO4, RYR2, S100A11, S100A8, S100A9, S100P, SCGB1A1, SECTM1, SERPINA1, SERPINA3, SERPINA5, SERPINA6, SERPINA7, SERPINC1, SERPINF1, SERPING1, SH3BGRL3, SHISA5, SLURP1, SOD1, SPINK1, SPINK5, SPP1, SPRR3, SULF2, TF, TFF1, TFF2, THBS1, TNC, TNFRSF14, TPI1, TPP1, TTR, UMOD, VASN, VCAM1, VMO1, VTN, WFDC2, YIPF3

Column: 43856_2023_238_MOESM4_ESM.xlsx-Fig_3F-Gene_names
Caption: this study have been deposited in ProteomeXchange Consortium16 via the PRIDE17 partner with the PXD0**2**  Supplementary Data 2
Genes (177): A1BG, A2M, ACP3, ACTB, AFM, AGRN, AGT, ALDOA, AMBP, ANXA1, APOA1, APOA2, APOA4, APOB, APOD, APOH, ARSA, ASAH1, ATRN, B2M, C3, C4B, C4BPA, C6, C7, C9, CA1, CADM4, CAMP, CCN5, CD14, CD248, CD27, CD300LG, CD44, CD55, CD59, CD7, CDH1, CDH13, CFB, CFH, CFI, CLEC3B, CLU, COMP, CP, CRISP3, CST3, CST6, CSTB, CTBS, CTSA, CTSB, CTSC, CTSD, CTSL, CTSZ, CUBN, DEFB1, DNASE1, EFEMP1, EGF, ENDOD1, ESAM, F2, FABP5, FBLN1, FBN1, FBXO10, FGA, FGB, FGG, FN1, FOLR1, GAA, GC, GDF15, GM2A, GNS, GRN, GUCA2A, H4C1, HAVCR2, HBB, HEXA, HMCN1, HP, HPX, HSPG2, IGFBP2, IGFBP3, IGFBP7, ITIH1, ITIH2, ITIH4, KLK1, KLK3, KNG1, LAIR1, LCN2, LCP1, LGALS3BP, LRG1, LRP2, LTBP1, LTBP2, LTF, LYZ, MASP2, MSMB, NAGLU, NID1, NPC2, OLFM4, ORM1, ORM2, PAPPA2, PCOLCE, PFN1, PGLYRP1, PGLYRP2, PI16, PIGR, PIK3IP1, PKM, PLG, PRH1, PRNP, PROCR, PROZ, PSAP, PSCA, PTGDS, QPCT, RBP4, REG1A, RNASE1, RNASE2, RNASET2, RYR2, S100A11, S100A8, S100A9, S100P, SCGB1A1, SECTM1, SERPINA1, SERPINA3, SERPINA5, SERPINA6, SERPINA7, SERPINC1, SERPINF1, SHISA5, SLURP1, SOD1, SPINK1, SPP1, SPRR3, SULF2, TF, TFF1, TFF2, THBS1, TNC, TNFRSF14, TPI1, TPP1, TTR, UMOD, VASN, VCAM1, VMO1, VTN, WFDC2, YIPF3

Column: 43856_2023_238_MOESM4_ESM.xlsx-Fig_4B_Times_1-2-Gene_names; 43856_2023_238_MOESM4_ESM.xlsx-Fig_4B_Times_1-3-Gene_names; 43856_2023_238_MOESM4_ESM.xlsx-Fig_4B_Times_1-4-Gene_names; 43856_2023_238_MOESM4_ESM.xlsx-Fig_4B_Times_2-3-Gene_names; 43856_2023_238_MOESM4_ESM.xlsx-Fig_4B_Times_2-4-Gene_names; and 1 more
Caption: this study have been deposited in ProteomeXchange Consortium16 via the PRIDE17 partner with the PXD0**2**  Supplementary Data 2
Genes (387): A1BG, A2M, ABHD14B, ACE, ACE2, ACP3, ACTB, ACTN4, AFM, AGR2, AGRN, AGT, AHSG, AKR1A1, AKR1B10, AKR1C3, ALDH1A1, ALDOA, ALDOB, AMBP, AMY2A, AMY2B, ANGPTL2, ANPEP, ANTXR1, ANXA4, APCS, APOA1, APOA2, APOA4, APOB, APOC1, APOC3, APOD, APOE, APOH, APOL1, APOM, APP, ARSA, ASAH1, ATRN, AXL, AZGP1, B2M, BLVRB, BTD, C16orf89, C1QA, C1QB, C1QC, C1R, C1RL, C1S, C3, C4B, C4BPA, C5, C6, C7, C8A, C8B, C8G, C9, CA1, CADM1, CADM4, CAMP, CBR1, CCN5, CD14, CD248, CD27, CD300A, CD300E, CD300LG, CD44, CD55, CD59, CD5L, CD7, CD84, CDC5L, CDH1, CDH11, CDH13, CDH2, CDHR2, CDHR5, CEACAM5, CFB, CFH, CFHR1, CFHR2, CFI, CFL1, CLC, CLCA1, CLEC3B, CLU, CNDP2, CNTFR, COL12A1, COL18A1, COL1A1, COL1A2, COL2A1, COL6A1, COL6A3, COLEC12, CP, CPB2, CPE, CPM, CPN2, CPO, CPQ, CPVL, CSF1, CST3, CST6, CSTB, CTBS, CTSA, CTSB, CTSC, CTSD, CTSH, CTSL, CTSZ, CUBN, DAG1, DEFB1, DHRS11, DMBT1, DNASE1, DPEP1, DPP7, DPT, DSC2, EFEMP1, EFNB1, EGF, EIF6, ENDOD1, ENO1, ENPEP, ESAM, EZR, F10, F11R, F12, F13B, F2, F9, FABP1, FABP2, FABP6, FAM3B, FAM3C, FBLN1, FBLN5, FBN1, FBP1, FCGBP, FCN3, FGA, FGB, FGG, FLNA, FLNB, FN1, FOLR1, FUCA1, FZD4, GAA, GALNS, GAPDH, GC, GDF15, GGH, GLB1, GLO1, GLRX, GM2A, GNS, GPD1, GPD1L, GPLD1, GPX3, GRN, GSN, GSTP1, H4C1, HABP2, HAVCR2, HBA1, HBB, HBD, HEXA, HEXB, HMCN1, HP, HPR, HPX, HRG, HSPG2, ICOSLG, IDH1, IFI30, IGFALS, IGFBP7, IGL, IGSF8, IL18BP, ISLR, IST1, ITIH1, ITIH2, ITIH3, ITIH4, ITLN1, KLK1, KLKB1, KNG1, LAIR1, LAMP1, LAMP2, LBP, LCAT, LCN2, LCP1, LDHA, LGALS3, LGALS3BP, LGALS4, LMAN2, LPA, LRG1, LRP2, LTBP1, LTBP2, LTF, LUM, LYVE1, LYZ, MAN2B2, MASP2, MBL2, MCAM, MDH2, MEP1A, MEP1B, MGAM, MME, MMP8, MMP9, MPO, MUC1, MUC13, MUC2, MXRA8, NAGA, NAGLU, NAPSA, NECTIN2, NEGR1, NEU1, NGFR, NID1, NPC2, NUTF2, OAT, OLFM4, OPCML, ORM1, ORM2, P4HB, PAPPA2, PARK7, PCOLCE, PDCD6IP, PEBP1, PFN1, PGK1, PGLS, PGLYRP1, PGLYRP2, PHPT1, PI16, PIGR, PIK3IP1, PKM, PLG, PLS1, PON1, PPIA, PRDX1, PRG4, PROCR, PROS1, PROZ, PRSS8, PRTN3, PSAP, PSCA, PSME1, PSME2, PTGDS, PTPRG, QPCT, QSOX1, RBP2, RBP4, RECQL5, REG1A, REG3A, REG4, RNASE1, RNASE2, RNASET2, ROBO4, RYR2, S100A11, S100A6, S100A8, S100A9, S100P, SAA1, SCGB1A1, SDCBP, SECTM1, SELENBP1, SERPINA1, SERPINA3, SERPINA4, SERPINA5, SERPINA6, SERPINA7, SERPINB1, SERPINC1, SERPIND1, SERPINF1, SERPINF2, SERPING1, SH3BGRL3, SHISA5, SI, SIAE, SLC3A2, SLURP1, SOD1, SPINK1, SPP1, SUSD2, TAGLN2, TF, TFF1, TFF2, THBD, THY1, TMSB4X, TNC, TNFRSF14, TPI1, TPP1, TSPAN1, TTN, TTR, TWSG1, TXN, UGDH, UMOD, VASN, VCAM1, VIL1, VMO1, VTN, WFDC2, XPNPEP1, XPNPEP2, YIPF3, YWHAE, YWHAG, YWHAZ, ZG16, ZGRF1
